Gene lists read by software from the paper's tables and supplementary files (Rummagene). Names were converted to human gene symbols, whatever the organism studied; row order is not kept.

Genes (7): STAT4, STAT6, STAT3, STAT5A, STAT2, STAT5B, STAT1
Column: oncotarget-07-77365.nxml--Common_Interactor
Caption: Based on the interaction map (Figure 5A) and recent evidence showing the FOXM**1**  Evidence for Interaction between FOXM1 and STAT3STAT6STAT4STAT1STAT5ASTAT5BSTAT2STAT3

Paper: PMC5340228
